Source: Rummagene, which extracts columns of genes from supplementary tables. Genes are given as human symbols even where the study used another organism, and not in the table's order.

Genes (20): HNRNPK, SMAD1, POLR2A, MED1, RAD23B, RRAS2, RBM17, PGK1, RPTOR, ERF, CEP55, CEBPB, RPS6KB1, NUP153, PRKAR1A, SOS1, ESPL1, PCBP2, ATF2, MAPK1
Column: TACS_30_2625524.nxml-Table_1-Kinase

Paper: PMC12885026
